Paper: PMC11930137
Gene lists read by software from the paper's tables and supplementary files (Rummagene). Names were converted to human gene symbols, whatever the organism studied; row order is not kept.

Column: mmc1.pdf-21-Marker; mmc1.pdf-48-Marker; mmc4.pdf-33-Marker; mmc4.pdf-60-Marker
Genes (21): ACTA2 NDRG2 SOX10 COL1A2 ALB ENO2 S100B HAMP TAGLN COL3A1 ARG1 MAP2 AFP BCHE NEFL COL1A1 SPARC RBFOX3 PCK1 MAPT GFAP
